Paper: PMC11331723
Source: Rummagene, which extracts columns of genes from supplementary tables. Genes are given as human symbols even where the study used another organism, and not in the table's order.

Column: main.nxml-Table_1-Gene
Genes (14): ACAN, BGLAP, CCL20, CCL7, CDKN2B, COL2A1, ENPP1, GAPDH, IL10, IL6, ITGA6, MMP13, SOX9, TIMP2
